Paper: PMC11405529
Source: Rummagene, which extracts columns of genes from supplementary tables. Genes are given as human symbols even where the study used another organism, and not in the table's order.

Column: 41398_2024_3095_MOESM2_ESM.xlsx-Table_S12-Unnamed_3
Genes (44): TMEM233, POP5, ALMS1, RTKN, TET3, MRPL53, SLC16A9, SLC36A2, MOB1A, MAP3K4, KIAA0232, INO80B, STAMBP, DYNLL1, P2RX4, P2RX7, SFXN5, M1AP, PRKAB1, SPR, ACAD8, TTC31, BCL7A, THYN1, CABP1, SLC4A5, EXOC6B, DUSP11, ANAPC5, BLOC1S4, SLC12A7, GATC, C2orf78, SLC6A19, RAB35, PXN, RNF10, BICDL1, SPPL3, CCT7, FBXO41, SLC22A1, TPRKB, WBP1
